Paper: PMC3794589
Gene lists read by software from the paper's tables and supplementary files (Rummagene). Names were converted to human gene symbols, whatever the organism studied; row order is not kept.

Column: supp_gkt629_nar-01274-z-2013-File013.xlsx-MREdictor_miR-297-Symbol
Caption: Supplementary Data
Genes (1856): A4GNT, AAK1, ABAT, ABCB5, ABCC2, ABCC4, ABHD14B, ABHD16A, ABHD17B, ABHD5, ABITRAM, ABL2, ABO, ACAP2, ACIN1, ACLY, ACOT11, ACOX1, ACSBG1, ACSL4, ACTA1, ACVR1C, ACVR2B, ADAM12, ADAMTS16, ADAMTS5, ADAMTS9, ADARB1, ADCY9, ADCYAP1, ADGRE2, ADGRG2, ADGRG6, ADGRG7, ADGRL2, ADH1B, ADH7, ADHFE1, ADK, ADM, ADNP, ADNP2, AFF2, AFF3, AGFG1, AGFG2, AGO3, AGPAT5, AIFM2, AIMP1, AJAP1, AK9, AKAP12, AKAP19, AKAP5, AKAP6, AKAP7, AKT3, ALCAM, ALDH1A1, ALDH5A1, ALG10B, ALG13, ALG6, AMD1, AMER1, AMMECR1, AMOT, AMOTL1, ANGPTL3, ANKFY1, ANKRD13A, ANKRD13C, ANKRD17, ANKRD22, ANKRD28, ANKRD29, ANKRD31, ANKRD42, ANKRD44, ANKS1B, ANO3, ANO4, ANO7, ANOS1, ANTXR1, ANXA5, ANXA7, AOPEP, AP1S3, AP4E1, APBA1, APBB2, APH1B, API5, APOLD1, APOOL, APPBP2, APPL1, APPL2, AQP11, AQP3, ARB2A, ARFGEF2, ARG1, ARHGAP24, ARHGAP28, ARHGAP42, ARHGAP44, ARHGAP5, ARHGEF12, ARHGEF33, ARHGEF9, ARID3B, ARIH1, ARIH2, ARK2N, ARL10, ARL17A, ARMC1, ARNT, ARRDC3, ARSB, ARSD, ARV1, ASCC3, ASPH, ATAT1, ATF7, ATG13, ATG5, ATM, ATP11C, ATP13A3, ATP1B4, ATP2A2, ATP2B2, ATP6V1C2, ATP7A, ATPAF1, ATRN, ATRNL1, ATXN10, ATXN3, ATXN7L1, AVL9, AXIN2, AZI2, B3GALNT2, BAAT, BABAM2, BAZ2B, BBX, BCAP29, BCCIP, BCDIN3D, BCL11A, BCL11B, BCL2L11, BCLAF1, BEAN1, BEND2, BEST3, BICDL1, BICRAL, BIRC6, BIVM, BLTP3A, BMF, BMP4, BMP8A, BMPER, BMPR1A, BMPR1B, BMS1, BNC1, BNC2, BORA, BORCS7, BRCC3, BRK1, BRWD1, BRWD3, BSDC1, BTAF1, BTLA, BTN2A1, C11orf87, C11orf91, C17orf78, C18orf54, C18orf63, C1GALT1, C1QTNF2, C1QTNF3, C1RL, C1S, C1orf174, C1orf21, C21orf91, C22orf39, C2CD2, C5orf47, C8B, C8orf34, C9orf72, C9orf85, CA10, CA8, CACNA1C, CACNA1I, CACNB4, CACUL1, CADM2, CADPS2, CALB1, CALCA, CALCRL, CAMK4, CAMLG, CAMTA1, CAMTA2, CAP2, CAPS2, CASK, CASP2, CBFB, CBX1, CBX5, CC2D1B, CCBE1, CCDC126, CCDC137, CCDC170, CCDC6, CCDC68, CCDC88A, CCDC91, CCNC, CCNG2, CCNT2, CCNY, CCT5, CD226, CD276, CD28, CD300E, CD302, CD38, CD59, CD84, CD8A, CDC42BPA, CDC42SE2, CDC7, CDH13, CDK13, CDK19, CDK6, CDKN1C, CDKN2B, CELF1, CELF2, CENPE, CENPQ, CEP126, CEP162, CEP350, CEP44, CEP85L, CEP97, CERT1, CFAP418, CFAP58, CFAP65, CFAP97D1, CGNL1, CHD2, CHD7, CHIC1, CHML, CHODL, CHORDC1, CHRNB2, CHST11, CHST3, CHST6, CILP, CIMIP6, CISD3, CKAP2, CLCN6, CLDN11, CLDN12, CLEC2D, CLEC4D, CLHC1, CLIP1, CLK4, CLOCK, CLPX, CLSPN, CNBP, CNIH3, CNOT6, CNOT6L, CNRIP1, CNTF, COA4, COBL, COBLL1, COG5, COG6, COL19A1, COLEC12, COMMD5, COQ6, COX18, COX20, CP, CPD, CPLX2, CPM, CPNE3, CPOX, CPSF2, CR1, CR2, CRACD, CREB1, CREB3L3, CREB5, CREBL2, CREBRF, CREBZF, CRHBP, CRIM1, CRISP1, CRISPLD1, CRPPA, CRX, CSF1R, CSF2RB, CSKMT, CSMD1, CSMD3, CSRNP3, CTDP1, CTNND2, CTNS, CTSB, CTSE, CTTNBP2NL, CUBN, CUX2, CXCL10, CXCL6, CXCL9, CXCR6, CYB5R4, CYBRD1, CYGB, CYLD, CYP19A1, CYP1B1, CYP20A1, CYP27C1, CYP2S1, CYP4F2, CYP4V2, DACH1, DAZ1, DAZ2, DAZ3, DAZ4, DBR1, DBX2, DCAF10, DCAF16, DCAF17, DCAF4L2, DCAF8, DCAF8L1, DCANP1, DCBLD2, DCC, DCK, DCLK1, DCSTAMP, DCUN1D2, DCUN1D5, DDHD1, DDX17, DDX5, DDX60, DEAF1, DEFA6, DEFB118, DENND5B, DENR, DEPTOR, DESI2, DET1, DFFB, DGKA, DGKB, DGKG, DIAPH1, DICER1, DIO2, DIP2A, DIP2C, DIRAS1, DIS3, DISC1, DKK2, DLG2, DMD, DMKN, DMRTA1, DMXL1, DNAJB14, DNAJC15, DNAJC18, DNMBP, DNMT3A, DNMT3B, DOCK3, DOCK5, DPP10, DPPA4, DPY19L3, DPYD, DRP2, DSEL, DSG2, DSTYK, DTNA, DTWD2, DTX3L, DUSP16, DUSP19, DUSP7, DUT, DYRK2, E2F8, EBAG9, EDA2R, EDC3, EDNRB, EEIG2, EFHC1, EFR3A, EGFR, EGLN1, EGR3, EHHADH, EI24, EIF1AY, EIF2A, EIF3J, EIF4B, EIF4E, EIF4G3, EIF5, ELAPOR2, ELAVL4, ELF5, ELL2, ELP3, EMB, EMCN, EML2, EMSY, ENAH, ENKUR, ENPP1, ENPP4, ENPP5, ENTPD1, EOGT, EPB41L1, EPB41L4B, EPCAM, EPCIP, EPHA1, EPHA5, EPHA7, EPM2AIP1, EPPIN, EPS15, ERAP2, ERBB3, ERBB4, ERC1, ERC2, ERCC4, EREG, ERICH3, ERICH4, ERLEC1, ERRFI1, ESRP1, ESYT2, ESYT3, ETF1, ETV3, ETV6, EVI5, EXD2, EXOC5, EXOSC10, EXPH5, EXTL2, EYS, F8, FABP2, FAM120A, FAM120C, FAM133B, FAM149B1, FAM168B, FAM199X, FAM222B, FAM3C, FAM76B, FAM91A1, FAM9C, FANCD2, FANCF, FAR1, FASTKD2, FAXC, FAXDC2, FBP2, FBXL20, FBXO21, FBXO28, FBXO40, FBXO47, FBXO9, FBXW2, FCF1, FCGR2A, FCGR2C, FCGR3A, FCGR3B, FCRL6, FDX1, FERMT1, FERRY3, FGD6, FGF12, FGF5, FGF9, FGFRL1, FHIP2A, FHOD3, FIGN, FIP1L1, FKBP7, FKTN, FLCN, FLG2, FLI1, FLT1, FNBP1L, FNDC3A, FNDC3B, FOXD4L4, FOXD4L5, FOXI2, FOXN1, FOXN2, FOXP4, FPR3, FREM2, FRG2C, FRMD4A, FRMPD4, FRS2, FST, FSTL5, FUS, FUT4, FUT9, FXYD3, FZD3, FZD5, G6PC2, GAB1, GABPA, GABRA4, GABRB2, GABRB3, GABRG1, GABRG3, GADL1, GALK2, GALNT13, GAPT, GAPVD1, GASK1B, GATA6, GATM, GBP4, GBP6, GCLC, GCSAML, GDAP1, GDPD1, GFPT1, GFPT2, GGCX, GHSR, GIMAP6, GIT2, GJA1, GJC3, GK, GK5, GLCCI1, GLDN, GLP1R, GLS, GLT6D1, GNB4, GNPTAB, GNRHR, GOLGA3, GOLGA6C, GOLGA8A, GOLGA8B, GORASP2, GPBP1L1, GPC5, GPC6, GPCPD1, GPD1L, GPM6B, GPR107, GPRASP1, GRAP2, GRB2, GRHL1, GRIA2, GRID1, GRK3, GRM1, GRM6, GRPR, GSK3B, GSTA1, GSTA2, GUCY1A1, GUCY1A2, GYG1, GZF1, H2BW1, HACD3, HAS2, HAUS6, HCN1, HEATR1, HEATR5A, HEBP2, HECW2, HEG1, HELZ, HEPHL1, HEY2, HHIP, HIF1AN, HIVEP3, HMGXB4, HNF4G, HNRNPAB, HNRNPH3, HNRNPK, HNRNPL, HNRNPU, HOOK1, HOOK3, HOXC9, HOXD13, HPGD, HRH1, HSPA4L, HSPB7, HTR5A, HUNK, HYAL4, IARS1, IBA57, ICA1L, ICAM1, ICAM4, ICE2, ICOS, IDS, IFI16, IFIT5, IFT54, IFT57, IFT80, IGF1, IGF1R, IGF2, IGFBP1, IGFBP5, IGLON5, IKBIP, IKZF2, IKZF3, IL11, IL16, IL1RAP, IL20RA, IL23R, IL36B, IL6ST, ILDR2, IMPA1, IMPG1, INPP4A, INSIG2, INSM1, INSR, INSYN2A, INTS6, IPCEF1, IPO5, IPO7, IPPK, IQCE, IQGAP1, IQSEC1, IRAK4, IRF2BP2, ISM1, ITCH, ITGA2, ITGAM, ITGAV, ITGB3BP, ITGB8, ITIH5, ITPK1, ITPRID2, IYD, JAG1, JAM3, JCAD, KALRN, KANK4, KANSL1L, KAT6B, KATNAL1, KATNAL2, KATNBL1, KAZN, KBTBD12, KCMF1, KCNAB1, KCNAB3, KCNC4, KCND2, KCNE1, KCNH7, KCNJ13, KCNJ15, KCNJ3, KCNJ8, KCNK10, KCNQ5, KCNV1, KCTD14, KCTD7, KDM7A, KIAA0040, KIAA0408, KIAA0825, KIAA1143, KIAA1217, KIAA1328, KIAA1549, KIAA1958, KIF1B, KIF2A, KIN, KIR2DL1, KIR2DL2, KIR2DL3, KIR2DL4, KIR2DL5A, KIR2DL5B, KIR2DS2, KIR2DS4, KIR2DS5, KIR3DL2, KIR3DS1, KIT, KL, KLF11, KLF3, KLF7, KLHL13, KLHL29, KLHL32, KLHL42, KLHL5, KLHL6, KLHL7, KLHL9, KLK6, KLRG1, KMT2E, KPNA2, KPNA6, KPNB1, KRT2, L2HGDH, LAIR1, LAIR2, LAMP2, LAMP3, LAMTOR3, LARP4, LARP4B, LCA5, LCP1, LDAH, LDHA, LDHAL6B, LDLRAD4, LHFPL2, LHFPL3, LHFPL5, LHFPL6, LIFR, LILRA6, LIMA1, LIMS1, LIN28A, LIN7A, LIPF, LIX1, LMAN2, LMBR1, LMLN, LMTK1, LPCAT2, LPGAT1, LPP, LRATD1, LRCH1, LRP12, LRP2BP, LRP6, LRRC19, LRRC2, LRRC27, LRRC40, LRRC66, LRRTM4, LTBP2, LUC7L3, LUZP4, LYRM2, LYSMD3, LZTFL1, M6PR, MACC1, MACF1, MADCAM1, MAGEA3, MAGEA6, MAGOHB, MAK16, MAML3, MANEA, MAP3K1, MAP3K20, MAP3K7, MAP3K8, MAP3K9, MAP4K3, MAP7D3, MAP9, MAPK1, MAPRE2, MARCHF1, MARCHF7, MARK1, MAT2B, MATN1, MATN2, MATN3, MATR3, MAVS, MBL2, MBLAC2, MBNL2, MBNL3, MCC, MCFD2, MCMBP, MCTP2, MCTS1, MDFI, MDFIC, MDH1B, MDM2, MDM4, ME2, MED13L, MED4, MEF2A, MEGF10, MEGF11, MEGF9, METTL15, METTL8, METTL9, MFSD8, MGAT2, MGAT4A, MGME1, MIB1, MICOS10, MICU3, MID1, MID2, MIER1, MIGA1, MIMS1, MIPOL1, MITF, MKLN1, MKRN2, MKX, MMP13, MMP15, MMP7, MMUT, MOAP1, MOB3B, MOB4, MORC4, MPHOSPH6, MPV17L, MR1, MRAS, MRE11, MRFAP1, MRPL35, MRPL42, MRPL50, MRPS14, MRPS18C, MRTFA, MRTFB, MS4A10, MS4A2, MSI2, MSRA, MSTN, MTCL3, MTDH, MTF1, MTMR12, MTMR9, MTREX, MTX3, MUC20, MXI1, MXRA5, MXRA7, MYADM, MYBL1, MYLK3, MYLK4, MYO10, MYO5A, MYO5B, MYO6, MYOCD, MYORG, NAA40, NAALAD2, NAB1, NAGK, NAIP, NALCN, NANP, NAPG, NCALD, NCAN, NCBP1, NCBP2, NCK1, NCOA1, NDE1, NDNF, NECAB1, NEDD9, NEFL, NEK1, NEK7, NELL1, NEMP1, NEUROD1, NEUROD2, NFASC, NFAT5, NHLH1, NHS, NHSL1, NIPAL2, NIPSNAP2, NIPSNAP3A, NKAIN2, NKAIN4, NKAP, NLK, NLN, NLRP1, NLRP14, NMB, NMD3, NMNAT2, NNT, NOM1, NONO, NPAP1, NPAS3, NPTX2, NPVF, NR2C2, NR3C1, NR3C2, NR4A2, NRCAM, NRF1, NRK, NRP2, NRXN1, NSA2, NSD2, NSL1, NSUN4, NT5C2, NT5DC4, NTN4, NTNG1, NTRK2, NTRK3, NUDT16, NUDT21, NUFIP1, NUFIP2, NUGGC, NUP214, NUP58, NWD2, ODF2L, OLA1, OLFM3, OLFML3, OLR1, ONECUT2, OPA1, OPCML, OR11A1, OR2H1, OR51E2, OR7A5, OR7D2, ORMDL2, OSBPL10, OSBPL3, OSBPL8, OSBPL9, OSCP1, OSER1, OST4, OSTM1, OTOGL, OTUD3, OTUD4, OTULIN, OTULINL, OXNAD1, OXTR, P2RY14, P4HB, PABPC1L2A, PABPC5, PAFAH1B1, PAM, PANX3, PAPOLG, PAPSS2, PAQR3, PAQR5, PARD3, PARP8, PARPBP, PARVA, PATL1, PAX8, PBLD, PBX2, PCBP2, PCDH11Y, PCDH15, PCDH17, PCDH20, PCDHA9, PCF11, PCGF5, PCMTD1, PCNX1, PCSK2, PDCD1LG2, PDCD6IP, PDE10A, PDE12, PDE3A, PDE3B, PDE5A, PDE6D, PDE7A, PDIK1L, PDK1, PDLIM3, PDS5A, PDS5B, PDZD2, PEAK1, PEG10, PEX13, PFDN4, PGAM5, PGAP1, PGF, PGPEP1, PGR, PGS1, PHACTR2, PHC3, PHF14, PHTF2, PHYHIPL, PICALM, PIGF, PIK3AP1, PIK3C2A, PIK3R1, PIK3R6, PIP4K2A, PIP5K1B, PITPNB, PITX2, PKHD1, PKNOX2, PLA2G4A, PLAT, PLCB1, PLCE1, PLCXD2, PLCXD3, PLD5, PLEKHA2, PLEKHA6, PLEKHG2, PLEKHH2, PLEKHM3, PLP1, PLS3, PLXDC1, PLXNA4, PMP2, PNMA8B, PNN, PNRC1, POC1B, POLH, POLR1F, POLR3G, POPDC1, PPARA, PPARGC1B, PPAT, PPDPFL, PPM1A, PPP1R15B, PPP1R3D, PPP2R5C, PPP4R2, PPP6R3, PPTC7, PRDM15, PRDM2, PRDM7, PRDM8, PRDX3, PRDX6, PRH2, PRICKLE2, PRKAA1, PRKAB2, PRKAG1, PRKAR2A, PRKAR2B, PRKCB, PRKCE, PRKCI, PRLR, PRMT6, PRNP, PRPF40A, PRR15L, PRR23C, PRR27, PRRG1, PRRX1, PRSS12, PSAT1, PSD2, PTAFR, PTBP3, PTGER3, PTGER4, PTGFR, PTGFRN, PTP4A1, PTPN2, PTPRC, PTPRG, PTPRJ, PTPRT, PUS3, PVR, PWWP3B, PXYLP1, PYROXD1, QKI, QRICH1, QRSL1, QSER1, QTRT2, R3HDM2, RAB11FIP1, RAB11FIP2, RAB12, RAB14, RAB21, RAB31, RAB3GAP2, RAB6B, RAB7A, RAB8B, RABGGTB, RAD18, RALGPS2, RANBP17, RAP2B, RAPGEF5, RAPH1, RARB, RASGRP1, RBAK, RBBP4, RBBP9, RBIS, RBM18, RBM27, RBM41, RBM44, RBM45, RBM47, RBM7, RBMS2, RC3H1, RCOR3, RFESD, RGPD1, RGS14, RGS18, RGS4, RGS5, RHBDD1, RHOBTB1, RHOQ, RHOT1, RIC1, RIC3, RIC8B, RIGI, RIMKLA, RIMKLB, RIMOC1, RIMS1, RIPK1, RIPK4, RMND5A, RND1, RNF11, RNF111, RNF139, RNF144A, RNF150, RNF213, RNF220, RNF38, RNF8, RNGTT, RNLS, ROCK2, RORC, RPAIN, RPAP2, RPGRIP1L, RPL28, RPL31, RPRD1A, RPS6KA6, RPS6KB1, RPTOR, RS1, RSF1, RSPH4A, RSPO1, RTKN2, RTL4, RUFY3, RUNDC3B, RUNX1, RXRG, RYR3, S100A7A, SAMD12, SAMD13, SAMD4A, SAMD5, SAMD9, SAP18, SAR1B, SART3, SASS6, SBF2, SBNO1, SCAF11, SCAI, SCARA3, SCARB1, SCD, SCD5, SCG3, SCN3B, SCN4B, SCN8A, SDC2, SDE2, SDF4, SDHAF2, SDHAF3, SDK2, SECISBP2L, SEL1L3, SENP1, SEPSECS, SEPTIN11, SEPTIN3, SEPTIN6, SERPINA10, SESN1, SESN3, SESTD1, SETBP1, SFTPB, SFXN2, SFXN3, SGCD, SGMS1, SGO1, SGPP1, SH2B3, SH3BGRL2, SH3BP2, SH3RF2, SH3TC2, SHANK3, SHISA6, SHISA9, SHISAL1, SIGMAR1, SIKE1, SIPA1L2, SIRAL1, SIRAL2, SIRT3, SIX3, SKA2, SKIDA1, SKP1, SLAIN1, SLAMF1, SLC10A4, SLC11A2, SLC12A1, SLC12A2, SLC12A5, SLC12A6, SLC13A1, SLC16A14, SLC18A2, SLC19A1, SLC1A2, SLC1A4, SLC22A11, SLC24A4, SLC25A21, SLC25A27, SLC25A30, SLC25A31, SLC25A40, SLC25A43, SLC25A46, SLC26A3, SLC26A7, SLC2A13, SLC2A2, SLC30A6, SLC33A1, SLC35B4, SLC35D4, SLC35E3, SLC35G1, SLC38A4, SLC39A8, SLC44A1, SLC4A4, SLC4A8, SLC52A1, SLC5A12, SLC5A8, SLC6A14, SLC6A15, SLC6A16, SLC7A11, SLC7A14, SLCO1A2, SLCO3A1, SLCO4C1, SLITRK4, SLMAP, SMAD2, SMAD4, SMAP1, SMARCA2, SMC1A, SMC2, SMCHD1, SMCO3, SMG1, SMIM12, SMOC2, SMTN, SNAP91, SNN, SNX1, SNX13, SNX29, SOCS4, SORBS1, SORCS3, SORD, SOS1, SOX12, SP1, SP100, SP3, SPACA1, SPAG1, SPAST, SPATA6, SPCS2, SPDYE1, SPDYE6, SPIN4, SPIRE1, SPON1, SPOPL, SPSB1, SPTBN1, SRGAP2, SRPRB, SRRM1, SRSF6, SRSF7, SSH1, SSPN, SSR3, SSTR2, SSUH2, ST6GAL1, ST6GALNAC3, ST8SIA1, STAM2, STARD8, STAT1, STAT6, STBD1, STC1, STC2, STEAP2, STK26, STRIP1, STRN3, STX2, STXBP1, STXBP5, SUB1, SUCO, SUSD1, SV2B, SVIP, SWAP70, SYF2, SYNE1, SYNGAP1, SYNJ1, SYNJ2BP, SYNPO2, SYT14, SYT16, SYT9, TAB2, TAB3, TACC1, TACR1, TADA1, TAF4B, TAF5, TAF9B, TANGO2, TAOK1, TAPT1, TASOR, TASP1, TBC1D1, TBC1D12, TBC1D23, TBC1D4, TBCK, TBL1XR1, TBX15, TBX2, TBX4, TCEA1, TCEANC2, TCF3, TCF4, TDP1, TENM1, TENM2, TENT2, TERF1, TET3, TEX30, TEX55, TFAP2B, TFCP2L1, TFEC, TGFBRAP1, THAP2, THAP6, THBS1, THUMPD3, TIGD6, TIGIT, TIMP2, TLCD2, TLN2, TLR10, TLR5, TM2D2, TM7SF3, TMC2, TMC8, TMCO1, TMED10, TMED2, TMED5, TMED7, TMEM123, TMEM132B, TMEM135, TMEM144, TMEM167A, TMEM170B, TMEM181, TMEM182, TMEM196, TMEM213, TMEM215, TMEM220, TMEM236, TMEM237, TMEM242, TMEM245, TMEM248, TMEM41A, TMEM47, TMEM71, TMEM87B, TMOD2, TMPO, TMPRSS11A, TMTC1, TMX3, TNFAIP3, TNFRSF10B, TNFRSF1A, TNFSF14, TNK1, TNKS2, TNPO1, TNPO3, TNRC6A, TNRC6B, TOMM20, TOP2B, TP53I11, TPK1, TPM1, TPM3, TPST1, TRAK2, TRAM1, TRAM2, TRAPPC11, TRAPPC13, TRAPPC6B, TRDMT1, TRIM13, TRIM2, TRIM33, TRIM6, TRIM67, TRIQK, TRMT13, TRMT5, TRPC5, TRPS1, TSGA10, TSHZ2, TSLP, TSNAX, TSPAN11, TSPAN14, TSPAN2, TSPOAP1, TSPYL5, TTC23L, TTC33, TTC39B, TTL, TUBGCP5, TVP23A, TWF1, TWIST2, TXLNB, TXNDC15, TXNRD1, U2AF1, U2SURP, UBE2K, UBE2N, UBN2, UBR2, UBR3, UBXN2B, UHMK1, ULK1, ULK2, UNC13B, UNC45B, UNC5C, USF3, USH2A, USP13, USP25, USP49, UVSSA, VANGL1, VAPA, VAPB, VASH1, VASH2, VAT1L, VAX1, VCPKMT, VEGFA, VGLL3, VIPR1, VLDLR, VN1R1, VPS13B, VPS25, VPS26A, VPS26C, VPS39, VPS4B, VSIG10, VSTM4, VTA1, WARS2, WASF1, WDFY3, WDHD1, WDR17, WDR31, WDR33, WDR35, WDR37, WDR64, WDR72, WNT16, WNT4, WSB1, WWC2, WWC3, WWP1, XKR4, XPR1, XRCC2, XRCC4, XRCC5, XRN1, XRRA1, YAF2, YAP1, YES1, YLPM1, YOD1, YPEL5, YTHDC1, ZBTB33, ZBTB34, ZBTB38, ZBTB41, ZBTB7C, ZBTB8A, ZBTB8B, ZC2HC1A, ZC3H12C, ZC3H12D, ZDBF2, ZDHHC15, ZDHHC21, ZDHHC3, ZEB2, ZFAND1, ZFAND5, ZFHX2, ZFP2, ZFP36L1, ZFP82, ZFP91, ZFX, ZIC2, ZIC5, ZMYM2, ZMYM4, ZNF10, ZNF140, ZNF175, ZNF182, ZNF19, ZNF208, ZNF217, ZNF236, ZNF24, ZNF25, ZNF250, ZNF260, ZNF268, ZNF273, ZNF275, ZNF276, ZNF28, ZNF280D, ZNF287, ZNF333, ZNF350, ZNF354C, ZNF365, ZNF37A, ZNF382, ZNF417, ZNF418, ZNF436, ZNF445, ZNF449, ZNF471, ZNF480, ZNF501, ZNF516, ZNF518A, ZNF529, ZNF546, ZNF549, ZNF554, ZNF555, ZNF556, ZNF561, ZNF562, ZNF564, ZNF572, ZNF575, ZNF586, ZNF587, ZNF594, ZNF605, ZNF618, ZNF621, ZNF641, ZNF649, ZNF652, ZNF655, ZNF660, ZNF662, ZNF667, ZNF676, ZNF678, ZNF681, ZNF684, ZNF704, ZNF714, ZNF716, ZNF75A, ZNF808, ZNF829, ZNF83, ZNF84, ZNF880, ZNHIT6, ZSCAN18, ZSCAN29, ZSWIM1, ZSWIM6, ZXDB, ZXDC

Column: supp_gkt629_nar-01274-z-2013-File010.xlsx-Positive_Dataset-Positive_Dataset
Caption: Supplementary Data
Genes (91): ABCG2, AGTR1, AKT3, ARID3B, ATP6V0B, BACE1, BCL11A, BMF, BRWD1, CAMTA1, CASP8, CBX7, CCN2, CCND2, CDK19, CDK6, CSRNP2, CTDSPL, CTDSPL2, CYP1B1, DNMT3A, DNMT3B, DUSP16, DUSP5, E2F1, E2F3, E2F6, EFNA3, ESR1, EZH2, FBXW11, FBXW7, FMR1, GJA1, HAND2, HDAC4, HNRNPU, HOXA11, HOXA5, HSDL2, IL6, ISCU, KDM2A, KIT, LAMB3, LATS2, LIN28A, MAP3K8, MARCHF4, MEIS1, NAV3, NFIA, NRAS, NTRK3, PDCD4, PDIK1L, PITX3, PLXNA1, PTEN, PTPRN2, RB1, RHOA, RUNX1, SERBP1, SIX1, SLC7A1, SMAD1, SMAD2, SMC1A, SOCS3, SOCS5, STAT3, TAC1, THBS1, TIMP2, TJP1, TNRC6A, TP63, TPM1, TPM3, TPPP3, TRIM71, UBTD2, UHRF2, USP9X, VEGFA, WDR82, WSB1, ZEB1, ZEB2, ZNF586

Column: supp_gkt629_nar-01274-z-2013-File010.xlsx-Negative_Dataset-Negative_Dataset
Caption: Supplementary Data
Genes (95): ABR, ACAD8, ACADS, ACAP1, AGPAT2, ALDOC, AMFR, ANAPC5, ANXA13, AP3B2, APBA1, ARHGEF3, ARHGEF4, ARHGEF9, ARPC1B, ASIC2, AZGP1, BMP3, BSN, CA2, CALCRL, CHGB, CILP, CRYBA4, CUL1, DNAJB2, DPP3, EIF3J, ELOC, EZH2, FCGBP, FXYD3, GATB, GCDH, GCHFR, GLUD1, GNG11, GOLGA4, GPD1, GTF2F2, HARS1, HIRA, HRAS, INPP5A, ITK, LMO2, MAG, MAP3K6, MLEC, MPP1, MUC4, NCKIPSD, NDUFA1, NDUFA2, NEFL, NHERF2, NPDC1, NPEPL1, NRCAM, NRGN, OGDH, PES1, PITX3, PKM, PLIN2, POLR2E, POLR3K, PPP1R8, PRKCB, PRKCD, PSMD8, PTK2B, RAB17, RAMP1, RGN, RPIA, RPS6KA5, S100A2, SCHIP1, SEMG2, SLBP, SLC25A5, SOX30, SPACA1, STX16, STXBP1, TIMP2, TMEM184B, TMOD3, TMPRSS5, TOMM70, UBASH3A, USF2, USP6, WNT5B

Column: supp_gkt629_nar-01274-z-2013-File009.xlsx-Positive_Dataset-Positive_Dataset
Caption: Supplementary Data
Genes (63): ADRB2, ALCAM, AR, ATM, AXIN2, AXL, BACH1, BCL2, CCND1, CDK6, CDKN1B, CEBPB, CLOCK, DDX6, DMTF1, EGFR, EZH2, EZR, FGF7, FOXO3, FSCN1, HMGA2, HOXC8, IL6, ING1, ING4, INPPL1, IRS1, LDHA, LEF1, MAP3K11, MAP3K7, MAPK14, MMP13, MTA2, MUC1, MYB, MYC, MYCN, NFIB, NFKB1, NFKBIZ, NR1I2, PBX3, PRKDC, PTEN, PTK2, RB1, SERPINE1, SHMT2, SIRT1, SOX2, SRSF1, TAGLN2, TP53, TP53INP1, TPD52, TPPP3, TRA2B, VIPR1, WNT1, WNT3A, YY1

Column: supp_gkt629_nar-01274-z-2013-File009.xlsx-Negative_Dataset-Negative_Dataset
Caption: Supplementary Data
Genes (25): AMT, ANXA13, BACE1, FOLR2, GCDH, GPD1, HMBS, HMGCL, HTR2B, IMPDH1, JADE1, MECP2, MRPS7, NOTCH3, OGDH, PEX12, PHKG2, PKP1, QDPR, RPIA, SRSF10, STX16, THRB, VAMP2, VWF
